Paper: PMC9741004
Source: Rummagene, which extracts columns of genes from supplementary tables. Genes are given as human symbols even where the study used another organism, and not in the table's order.

Column: cells-11-03792.pdf-0-mRNA
Genes (24): ABCC6, ZNF714, B3GALT5, MATN1, ARHGEF39, CBLN2, IL1RAP, GABRQ, KNDC1, KIT, FAT2, LAMP3, MCM5, OPN1MW, IL10, CERS3, HLA-C, CDHR3, NECAB2, SLC37A2, TTN, GARIN4, SLC19A3, SIGLEC8
